Gene lists read by software from the paper's tables and supplementary files (Rummagene). Names were converted to human gene symbols, whatever the organism studied; row order is not kept.

Genes (5): BCR PBX1 PBX2 WNT3 WNT9B
Column: v1.xml-Table_V-Gene_SNP

Paper: PMC4623315
